Paper: PMC4672388
Source: Rummagene, which extracts columns of genes from supplementary tables. Genes are given as human symbols even where the study used another organism, and not in the table's order.

Column: mmc1.docx-1-Abbreviation
Caption: Supplementary Tables 1-4 and Supplementary Figs. 1 and 2
Genes (35): CCL4, SHBG, CXCL8, APOC3, RETN, TF, CRP, GOT1, S100B, VWF, CGA, ACE, PRL, CCL5, SERPINE1, TNFRSF1B, MMP3, CCL2, TIMP1, MIF, A2M, HGF, APOH, ICAM1, SERPINA1, HBEGF, KITLG, B2M, BRD2, CD79A, C3, IL16, VEGFA, AXL, PAPPA

Column: mmc1.docx-2-; mmc1.docx-3-
Caption: Supplementary Tables 1-4 and Supplementary Figs. 1 and 2
Genes (36): CCL2, MIF, SHBG, C3, CGA, CCL5, LPA, ICAM1, CRP, HBEGF, B2M, TIMP1, GOT1, VEGFA, CD79A, TNFRSF1B, ACE, APOH, A2M, S100B, IL16, HGF, PRL, AXL, APOC3, VWF, KITLG, CCL4, CXCL8, SERPINA1, SERPINE1, MMP3, PAPPA, TF, RETN, BRD2
